Source: Rummagene, which extracts columns of genes from supplementary tables. Genes are given as human symbols even where the study used another organism, and not in the table's order.

Genes (7): C4A, C3, C7, C6, C9, C2, C5
Column: b-73-00065.nxml--Unnamed_0
Caption: An overlap of the actual layers and their images are given in Fig. 7 **▸**  Distance, d, of atoms in an actual An layer to the closest atoms in the image of the same layer by idealized symmetry (MDO1: m [100], MDO2: )AtomBr1N1C1C2C3C4C5C6C7C8C9

Paper: PMC5289307
